Paper: PMC12538590
Source: Rummagene, which extracts columns of genes from supplementary tables. Genes are given as human symbols even where the study used another organism, and not in the table's order.

Column: ol5c02966_si_001.pdf-3-Atom_1
Genes (5): C2, C3, C5, C7, C9

Column: ol5c02966_si_001.pdf-5-C
Genes (6): C12orf57, C3, C4A, C7, C9, SUPT20H

Column: ol5c02966_si_001.pdf-5-C_1
Genes (6): C12orf57, C2, C3, C5, C7, C9
